Paper: PMC12137463
Source: Rummagene, which extracts columns of genes from supplementary tables. Genes are given as human symbols even where the study used another organism, and not in the table's order.

Column: 10286_2025_Article_1110.nxml-Table_3-GENE; 10286_2025_1110_MOESM1_ESM.xlsx-sTable5-Supplementary_Table_5_Reported_association_of_the_55_genes_burdened_with_VOIs_with_other_traits_diseases
Genes (55): ARHGAP22, CMYA5, USH2A, DAB2IP, RYR1, PKD1L2, CACNA1D, NRAP, DNAH1, FAT1, SYNE2, OBSCN, AP5Z1, MYH7B, FIGNL1, KMT2C, PABPC1L, CSMD1, CACNA1A, SRRM2, LRP2, COL7A1, NUP160, ZFHX3, AHNAK, FLG, BAHCC1, COL12A1, EPHB4, DNAH10, PKHD1L1, KNTC1, CILP, DNAH2, AGRN, PKD1, XIRP2, MUC16, RP1L1, PLEC, COL27A1, PLXNA2, LAMA5, ABCA7, FBXW5, CFAP46, ABCA13, CELSR1, NEB, HSPG2, ARID1B, DNAH3, SACS, TTN, TG

Column: 10286_2025_1110_MOESM1_ESM.xlsx-sTable2-Unnamed_1; 10286_2025_1110_MOESM1_ESM.xlsx-sTable2-Unnamed_11
Genes (642): FGF12, CADPS2, EPYC, CHD6, ELP1, UNC45B, SRGN, PET100, PGA4, A2M, MIER1, SGK2, TNPO1, PPDPF, ABLIM1, RTL1, PRDM16, PRKAR1B, NFIC, UQCR11, CAB39, SDC1, KIFC1, CD2AP, IQCJ-SCHIP1, BTBD7, ADORA3, PI4K2A, SPAG16, SEMA4F, SMCHD1, ACVR1B, CDH15, CUBN, SMG6, QTGAL, COBL, SFMBT2, POLR1B, MPPED2, PPL, PLCL2, ELFN2, ZNF160, ARHGEF17, HERC4, IGF1R, CDYL2, PRND, SNTG1, CCDC68, PTPRE, PTPRN2, POFUT2, SYT17, CCDC157, DNAI4, TMEM98, SPON2, MT4, WASF2, RAB27A, HMCN2, NPFFR1, CLEC12A, TMEM40, SPRR1B, CRHBP, SH2D4B, IL12RB2, NXPH1, TXNDC5, CDH13, SLX4IP, ESRRB, C4BPA, TENM4, ABCA12, SKI, TTC7B, KCNJ3, ABTB3, LMBR1, TJP3, SLC23A2, MAX, CEP350, MTHFD1L, FERMT1, LRP8, PRIMA1, DNAH12, ATP10A, AIF1L, SLC22A9, CHRNA4, DAB2IP, ARHGAP8, CD247, CHLSN, NCF4, GRB2, GUCY2D, AGBL4, ADAMTS18, TNRC18, OSGIN1, PALM2AKAP2, USF1, ALK, TET3, SEC14L5, BHMT, TSPAN18, APOL4, FRMD3, KCTD2, DGKI, CATSPERB, RAB31, IL20RB, RYR2, AK5, DNAH8, ULK4, SPON1, EIF4G3, RAPGEF1, OTOG, CALM1, GGTA1, BRD1, TEAD1, UNK, PAMR1, SNX29, TEKTIP1, ARFGEF2, TANC2, DSG1, STIM1, AOPEP, JAG2, TRAF5, ABCA13, SRC, NIM1K, HPSE2, WDR37, ANKRD11, OSBP, TSNAX, KIFC3, SF3A1, SVIL, DYRK3, FZD3, FAM3B, NLRP4, GCFC2, GAB2, PIP5K1B, DNAH9, KIAA1614, RSPO2, NRXN3, CDH22, ADA, DPP10, SORCS1, FNTB, SGPL1, IRAK2, CTSC, PRKCZ, BICD1, NMNAT3, SSC4D, SLC8A3, PRKCH, GRIK4, DSCAML1, PRMT9, FAM20C, DTNB, MMP28, TYW1, VASP, AUTS2, NPTXR, PAK4, NTM, EVC, SLC22A31, SHC4, ZBTB16, ANKS1B, RALYL, KCNJ6, PRR5, FA2H, PIGZ, TGFB2, CACNA1E, NEDD4, H3-3B, CHST6, SCAPER, RBM47, TCF20, COL5A1, UBE2QL1, NCK1, DPYD, SNRPN, ATP2B4, EPS15, THSD7B, PTCHD4, EPB41L3, ASIC2, KNDC1, ANKRD22, GIP, ANKRD13A, PRKN, INPP4B, NYAP2, CELSR1, ANKRD24, CCND3, SCN8A, SLC24A2, PSMC2, KERA, RNF166, MED12L, APH1B, APP, BANF2, ZNF625, RNF8, HLA-DPB1, BICRA, NFASC, ZNF280D, DNAH2, PFKP, NCKAP5, IL1R1, CDR2L, AJAP1, MBP, TMEM248, SDK1, MTFP1, MYPN, KCNB1, PTGIS, SLC25A10, SLC4A5, PDE8A, DPP6, PLEKHG1, SNTB2, DLGAP1, TMCO4, GLYR1, SCUBE1, FHL2, SLC2A1, PLA2G6, CAVIN1, UBASH3A, GDF2, SEMA4D, C2CD3, SORL1, FGD2, MYO1F, AP4E1, SHC3, ATP2B2, PDZRN4, CNTNAP2, IQGAP2, CASP9, ZNF525, LHPP, SLCO2A1, CNGA1, SF3A2, RCOR3, SLC28A1, CDCP1, SYNE2, TBC1D14, PHF20L1, PDE9A, FAM194C, CORIN, CHRNA3, ATP8B1, NARS2, DLG2, CCBE1, ADGRL2, CYGB, CFAP61, ZNF35, ANKRD44, ALG14, LENG8, UBE4B, TMEM94, SPATA17, ST6GALNAC3, ECM2, TRERF1, ADAMTSL1, NCK2, COL13A1, TTC39A, CHST11, ANO2, CDKAL1, CSMD3, ADK, SPRR2D, PKN1, TTYH1, LRRTM4, ATP2A2, CAMTA1, ZNF727, VSTM2B, ROGDI, ZNF778, PRDM12, HDGFL3, EED, RIN3, FHIT, MORN1, SDK2, TMEM53, DNAH7, CACNA2D4, SAMD12, FAM167A, CTNNA3, JMY, PRR5L, SERF2, CENPP, UBE2F, VAC14, LARGE1, SLC24A3, SMAP2, PPM1N, PI16, BTF3L4, ANK3, SHISA6, DISC1, CNGB1, PKP4, CYP2B6, TNNI3K, MBOAT1, TRIOBP, MACROD2, PPP1R16B, ZNF541, CNTNAP5, F11R, SEMA5A, UCP2, TPM1, COL6A5, LRRC15, LLGL2, SLC2A11, PDZD2, F13A1, TJP2, HECW1, NUDT14, TRIM37, SLC10A7, NUBPL, ZNF532, CCDC30, PFKFB3, DNAH1, UNC13D, KDM1B, SHBG, KRT74, CPN2, CDH4, DOCK10, RBFOX1, E2F8, ACSM2B, LAMTOR5, CHURC1-FNTB, NMRAL1, GAPVD1, SLC1A6, FPGT-TNNI3K, ZNF366, FPGT, C8orf76, GNG4, GAS7, NTRK3, ESR1, OSBPL5, DNMT1, GABRG3, RTN2, MAP4K4, STAT1, PPP2R2C, SPG11, DSTN, MACF1, MSI2, ZNF423, STAMBPL1, RPH3AL, CECR2, SLC35D1, RHOH, PAPLN, FRMD5, MAP3K9, MRPL30, MYO1D, KIAA1143, AVPI1, SEC14L2, PTPRT, RHOG, B3GAT1, ACOXL, SIRT1, CD69, CEP170B, CDH8, PUS7L, GALNT17, SERGEF, LRRN2, PHACTR1, PHC1, OPCML, PRCD, IRAK4, MTUS1, P3H2, CPNE4, DNAH3, ADAM21, VTCN1, CNN3, SLC39A10, CPPED1, CACNA1B, AHNAK2, SLC1A7, PCP2, EGFR, SNW1, ST18, DDAH1, HAO2, MYO1G, RFTN1, WWOX, SMYD2, GLDN, KCNN3, ADCY9, DENND1A, HLA-DPA1, NSUN7, SREBF2, C7orf33, SYNJ2BP, PIK3C2B, L3MBTL1, MYL10, SLIT1, CNTN1, KIAA1549, CCNY, C6orf132, SGCB, FARS2, ZNF729, CHST15, CAPSL, KRT76, NR3C2, SMOC1, APBB2, TOGARAM2, OPN5, TRAPPC9, IL16, TPST1, ACOX1, ZNF500, ZNF735, GALNT18, RNF138, ZNF341, KIF15, KLHL29, SCHIP1, RIPOR2, SLC45A2, NUCB1, HKDC1, ADARB2, KCNK6, TTC39C, STAG1, GNAL, SLC24A4, IPPK, CCDC154, MRAP2, FRMD4A, ABCG1, UNC13C, BPHL, LAMC3, ANKRD6, LYN, LMO1, GALNT11, LMX1B, IL23R, MAPKAPK2, PACRG, STXBP2, RIMKLA, SPACA3, RNF157, DOP1B, AGAP1, EPHB1, TGFA, TMPRSS2, NDRG1, P2RY14, TOX2, MORN4, ATP13A3, TTLL10, ZP2, UBN1, RORA, FBF1, KCNC1, SLC2A13, TECR, SLC27A2, PAK5, CNR1, LRRC4C, PLCD3, MSL2, GSDMC, PRPF3, TRIM69, BAIAP2L2, RBFOX3, ZNF433, MTMR7, ERICH6, AGBL1, FNBP1, TASP1, MUC17, SYT9, PARVA, CORO2B, TIPE3, PIEZO1, SLC26A5, MTMR12, ZKSCAN7, TMPO, IKZF2, ACSF3, SEC16A, PRTG, IQCJ, RAD51B, SLC41A2, AHCTF1, ZNF273, SARDH, SCOC, GMDS, ITIH5, ABLIM2, SNX6, MYRIP, SERINC4, PRR5-ARHGAP8, SYT16, WDR59, UGT3A1, TP53AIP1, CXCL12, CLEC1B, PRKCA, ADCY10, COTL1, PLA2G2C, SLC7A5, TAF15, CYB561, ATP6V0A1, CTDSPL2, SYT6, CPEB1, MEGF6, RGS17, ADAMTSL2, SPTLC3, TLE2, HOGA1, SYNJ2BP-COX16, SLC38A12, CTIF

Column: 10286_2025_1110_MOESM1_ESM.xlsx-sTable4-Unnamed_4
Genes (101): RPE65, MMP21, TNFRSF13B, MC2R, ASL, TMPRSS3, FANCI, USH2A, SCN8A, GBA1, ABCC8, PRPH2, BTD, DCTN1, FMO3, MYH7, ADSL, ITGB4, TIE1, HPS3, EPOR, FUT1, LIPT1, OTOG, SLC34A3, TECTA, CNGA3, PEPD, DHDDS, TTPA, COQ4, USP48, TARS2, RYR1, PAH, SLC17A5, POMT1, ALDOB, HLA-DRB1, POLG, PCCB, PRF1, HEXB, BLM, TG, CELSR3, LRIT3, CTSA, CYP4F22, IL17RC, MUTYH, P3H1, PRKN, ADGRV1, APRT, DNAI2, MCCC2, RAD50, ATM, CFTR, DARS2, TYR, GBE1, HSD3B2, PEX5, SLC3A1, DBT, PLOD1, PROM1, GGCX, FASTKD2, RSPO4, GAA, C6, TBC1D31, MEI1, CBLIF, GYS2, MSH2, SUGCT, PMS2, MLH3, TRMU, PIGL, ITGA2B, CAPN3, LAMB3, DPM1, TSPEAR, SLC12A3, F10, AR, PDE6B, ALG1, TSFM, ABCA4, NCAPD2, ASS1, ABCC6, POLR3A, GALT

Column: 10286_2025_1110_MOESM1_ESM.xlsx-sTable6-Unnamed_16
Genes (16): ACSM3, LDAF1, GGTA1, CD68, SAT2, SORCS1, GPR132, STOM, PLD4, MTHFD1, NEURL4, OXCT2, CLBA1, DCUN1D3, CHRNB1, NUDT14
